Paper: PMC9235283
Source: Rummagene, which extracts columns of genes from supplementary tables. Genes are given as human symbols even where the study used another organism, and not in the table's order.

Column: 12962_2022_Article_362.nxml--Criteria
Caption: The models were solved using LINGO 18.0 software to obtain the optimal weights. Table **5**  Fuzzy weights of criteria for each decision makerE1C1C2C3C4C5C6C7C8C9C10ε
Genes (8): C2, C12orf57, C4A, C5, C7, C6, C9, C3
